Paper: PMC3581501
Source: Rummagene, which extracts columns of genes from supplementary tables. Genes are given as human symbols even where the study used another organism, and not in the table's order.

Column: pone.0057326.s005.xlsx-Sheet1-Symbol
Caption: exon (6 genes) were chosen for validation in human primed PBMCs (Figure 3 and **Table S1**)  Select putative IL-2 sensitive STAT5 target genes. Table shows the 57 intersect genes chosen for validation with their genomic locations in relation to the corresponding regulated gene as well as their RefSeq IDs. Genomic locations are marked as follows: Pp, Proximal Promoter; ID, Immediate Downstream; En, Enhancer; E, Exon.(XLSX)  Click here for additional data file
Genes (56): ABCE1, AHR, BCL2, BCL6, CCR6, CD69, CDK6, CDKN2C, CREM, CTSC, CYP7B1, DDX5, EMP1, EPHA4, HLF, IDI1, IDI2, IGFBP3, IGSF11, IL2RA, IL7R, IRAG2, KLF6, LCP2, LMO4, MAP3K4, MMD, MTPAP, NETO2, NIFK, OSBPL3, PDE4B, PIK3R3, PPARG, PPIL1, PPP2R5C, RASA2, RBMS1, RFTN1, RIOX2, RRAS2, RUNX1, SLC20A1, SLC30A7, STIP1, STK17B, SYNCRIP, TAGAP, TANK, TJP1, UBE2W, UGP2, VCAM1, WDFY3, WDR3, ZNF217
